Paper: PMC9531012
Source: Rummagene, which extracts columns of genes from supplementary tables. Genes are given as human symbols even where the study used another organism, and not in the table's order.

Column: Table_8.xlsx-Blad1-Unnamed_0
Caption: Click here for additional data file
Genes (89): SAMSN1, KCNG3, CREB5, NR4A3, IL12B, TNFSF13B, TBC1D8, HIP1, KCNH7, CXCR5, RDX, GAB2, HLX, IL1A, ADM, MOV10, LIMK2, DAPP1, ZBP1, H1-0, IL6, IL4I1, XAF1, CCL5, IL7R, RIGI, NCF1, SP4, ENOX1, RNF19B, IRF1, PDGFB, LAMB3, ITGB8, SMPDL3A, NFKB1, BIRC3, BTG1, SH3BP5, MAP2K6, DHX58, SCG3, MITF, MAP3K8, SEMA4D, TAPBP, CISH, NR3C1, GUCY1B1, NFKB2, KLF7, GPR65, RIPK2, ENTPD1, PRDM1, IL15RA, RNF144B, STEAP4, PDE4B, CTSC, EGR2, ISG15, PDPN, SNX15, TAGAP, IFIT2, IER3, CD274, EPSTI1, PLCL1, PPP2R2B, LGALS3BP, TREM1, LIMS1, IGSF3, IL2RA, IFIT3, CALB2, IDO1, MB21D2, KCNJ2, MID2, NIBAN1, CSF3, CPD, CXCL16, AMPD3, LMO4, MARCHF1

Column: Table_6.xlsx-Blad1-external_gene_name
Caption: Click here for additional data file
Genes (284): ANPEP, FOXN2, SEMA4D, PDGFB, LIMS1, PLCL1, CD55, RFFL, DNPEP, IL12B, LILRB4, GPAT3, MMP12, PKIB, RDX, EVI2A, AMPD3, CCL5, CASP12, SIGLEC10, MID2, XAF1, PAQR3, DRAM1, TMIGD3, TREM1, CD22, EMILIN2, CD38, TNFAIP3, TNFRSF10A, CHORDC1, CLEC4A, SYT6, VMO1, SLAMF1, FILIP1L, NR3C1, HK3, HSPA8, MYO1G, OAS1, CPXM1, IFI27, SOD2, TNFRSF11A, IFIT5, IL2RA, TANK, SLC1A2, TNFSF14, HSPA5, RHOF, LAMB3, RHPN2, PRDM1, LMO4, MMP10, EPSTI1, DUSP4, CPD, MTHFD2, DDX60L, RGS10, CCND1, TSPYL2, CASP5, TAGAP, RASGRP1, IL4I1, HIP1, C3AR1, TUBA4A, TNFRSF21, PDPN, EDN1, IGF1, IL6, GBP3, HSP90AA1, LIMK2, CSF3, CLEC4E, SLFN5, GALNT1, SLC1A4, HKDC1, SNX15, PPBP, MITF, LAD1, SALL1, DNAJA4, PDCD1LG2, MX1, ENOX1, SPECC1L, SLC7A8, GPR34, DHX58, DUSP16, NUCB2, IDO2, GRAMD2B, PDE4B, ITGB8, TBC1D9, APOL6, MTA3, GMPPB, SP4, VWA8, SIK1, TIPE3, STK17B, KMO, HSPA4L, SAMSN1, NIBAN1, GUCY1B1, CRYAB, IDO1, TBC1D8, PPP2R2B, MB21D2, FKBP4, FOSB, SGPL1, ADA, TAPBP, RHPN1, SLC45A3, CXCR5, GAB2, SLC11A1, SHH, GPRASP1, GJB2, BTG1, RIPK2, C1QB, IL15RA, RAB33A, CPED1, SCG3, HSPA6, KCNA3, PLD1, LGALS3BP, RBM17, CMPK2, CDH3, KLF7, CH25H, CLDN1, UPP1, ECE1, DAPP1, ATF5, MARCHF1, KCNG3, IER3, IRAK2, CALB2, HELZ2, TLR2, CACYBP, SMPDL3A, IRF1, RASGEF1B, DOK2, BAG3, RTN2, SH3BP5, ISG15, ZBP1, HMOX1, RNF19B, KCNH7, NXPE3, HSPH1, RNF144B, BMP2, CCDC85A, NR4A3, CD80, TMEM176B, GRAMD1A, HERC6, ABCG1, EGR2, CREB5, PTGER4, CD274, IL1RAP, TNFSF13B, IGSF8, IL20RB, KCNJ2, GADD45B, AGRN, G0S2, MYCN, TUBB3, ATP6V0D2, HLX, MLLT11, KLHL21, PLIN2, C1QTNF1, TLR8, IFIT3, IL7R, BIRC3, NBN, SUCNR1, RUVBL2, CPM, ANKRD24, NCF1, STEAP4, GPR137B, NFKB2, SCIMP, IGSF3, ISLR, MAP3K8, MAPK8IP1, SIGLEC1, HMGA1, OSGIN2, CACNA1G, IFIT2, SSBP3, CD44, PLA2G4C, ARHGEF10L, CTSC, ENTPD1, H1-0, SNX10, SLC6A8, FAM124A, SHOC2, NUDC, DAPK1, HSPA1A, RIGI, HSPD1, DNAJB9, COL14A1, NID1, MOV10, CLEC6A, LRP5, CTSH, TNFAIP6, PELI1, DNAJB1, MAP2K6, ADM, HSPB1, NFKB1, HEY1, CASP4, AOAH, GPR65, SALL3, NES, SLC35B2, FCRL3, PTPN13, RRAD, A4GALT, EPB41L3, CISH, RND3, PAG1, IL1A, NFE2L2, PLCB2, LGR4, CXCL16, RPL24

Column: Table_6.xlsx-Blad1-wikigene_name
Caption: Click here for additional data file
Genes (280): ENOX1, SIK1, HSP90AA1, IL6, FOSB, CHORDC1, EVI2A, SLC1A4, CD274, PDPN, HSPD1, BMP2, MTA3, EBI3, NCF1, TBC1D8, NIBAN1, RNF185, SALL3, TNFRSF11A, RBM17, EDN1, SIGLEC1, SLC1A2, ATP6V0D2, SALL1, TIPE3, CASP12, VWA8, PAQR3, HERC6, PELI1, NFE2L2, GMPPB, HKDC1, SNX10, CCDC85A, SAMSN1, IL1RAP, TSPYL2, UPP1, LRP5, OAS1, DUSP4, TUBB3, EPB41L3, SEMA4D, COL14A1, DDX60L, ZBP1, CREB5, SLAMF1, PKIB, RPL24, XAF1, CPXM1, LAD1, RTN2, MOV10, SLC45A3, SNX15, RUVBL2, IL2RA, MID2, SMPDL3A, AMPD3, TANK, ADM, DNAJB1, CLEC6A, NFKBIZ, SH3BP5, CSF3, SP4, APOL6, NBN, ZFAND2A, SIGLEC10, PDCD1LG2, HSPA6, RFFL, RAB33A, CCND1, PPBP, ENTPD1, RRAD, RGS10, STK17B, NID1, GALNT1, KCNJ2, DNAJA4, KLHL21, ARHGEF10L, TAGAP, DHX58, HLX, BIRC3, SCIMP, IDO2, CASP5, GPR34, LIMS1, SLC7A8, G0S2, PDGFB, GRAMD2B, DNPEP, SCG3, TNFAIP6, CD80, CTSC, KCNH7, SLFN5, EMILIN2, AGRN, GPRASP1, TAPBP, IL15RA, TUBA4A, ABCG1, HEY1, EPSTI1, CXCR5, IDO1, RASGEF1B, MAP2K6, CH25H, GPR137B, IFIT3, ECE1, KMO, CPM, CCL5, KLF7, BAG3, PAG1, RIPK2, TNFSF14, HSPA4L, LGR4, TLR2, RIGI, CLEC4A, IFIT5, A4GALT, MITF, HSPA1A, MYO1G, RHOF, IGF1, CMPK2, HMOX1, HK3, PLCB2, SHH, MMP10, HSPB1, MX1, PTPN13, SLC6A8, SSBP3, GPR65, LGALS3BP, GADD45B, CD55, LMO4, KCNA3, HSPA5, SLC35B2, PDE4B, CISH, PPP2R2B, MTHFD2, NFKB1, RHPN2, SHOC2, GJB2, ATF5, SYT6, TNFRSF10D, DUSP16, ANPEP, TMIGD3, DAPK1, ADA, LILRB4, FKBP4, RNF144B, CDH3, HELZ2, CACNA1G, RASGRP1, GUCY1B1, MYCN, CXCL16, CPED1, TLR8, CD22, CACYBP, TBC1D9, MMP12, FAM124A, SOD2, C1QTNF1, STEAP4, IRAK2, MARCHF1, BTG1, DAPP1, DRAM1, CRYAB, PLCL1, SUCNR1, ADORA2A, PTGER4, HSPA8, HSPH1, IL4I1, TNFSF13B, C1QB, MAPK8IP1, RHPN1, OSGIN2, CPD, GPAT3, ITGB8, IL12B, VMO1, MB21D2, KCNG3, IGSF8, RDX, NUDC, IER3, PLD1, IGSF3, FCRL3, CTSH, IL7R, FILIP1L, SGPL1, NES, ISLR, AOAH, DNAJB9, GAB2, CLDN1, IFIT2, LAMB3, NR3C1, HIP1, CLEC4E, IL20RB, IRF1, FOXN2, TMEM176B, PRDM1, MLLT11, TNFAIP3, C3AR1, MAP3K8, HMGA1, EGR2, CD44, IFI27, NUCB2, CALB2, TREM1, TNFRSF21, NR4A3, GRAMD1A, ISG15, CASP4, IL1A, RND3, RNF19B, DOK2, SLC11A1, CD38

Column: Table_9.xlsx-Blad1-Unnamed_0
Caption: Click here for additional data file
Genes (106): IL1RAP, HSPA5, IRF1, HSPH1, OAS1, MAP2K6, CTSH, ATF5, IFI27, PELI1, BIRC3, RIGI, IL15RA, NFKB1, ATP6V0D2, C3AR1, IL20RB, DHX58, AMPD3, CD55, DNAJB9, TNFRSF21, CASP4, ISG15, HSPB1, TNFAIP3, CSF3, BAG3, TNFSF14, IFIT3, IRAK2, IL12B, CTSC, RPL24, IL2RA, ANPEP, CISH, RNF144B, RNF19B, C1QB, HSP90AA1, PAG1, TLR2, HSPA6, RASGRP1, TLR8, EBI3, TNFAIP6, GAB2, HSPA8, CD22, SLC11A1, NBN, HELZ2, MAP3K8, TANK, DUSP4, RHOF, PDCD1LG2, IL6, CCL5, DAPP1, CD44, PPBP, CRYAB, MX1, RIPK2, XAF1, CD274, NCF1, LILRB4, KLHL21, IL1A, TAPBP, MOV10, HERC6, HMOX1, HK3, PTPN13, SIGLEC10, IFIT2, CD80, DNAJA4, DNAJB1, TNFRSF11A, CLEC4A, NFE2L2, PLD1, SIGLEC1, CCND1, CLEC6A, CLEC4E, HSPA4L, TNFSF13B, NR3C1, TUBB3, FKBP4, TREM1, IFIT5, SOD2, TUBA4A, TSPYL2, HSPA1A, IL7R, ZBP1, HMGA1

Column: Table_7.xlsx-Blad1-Unnamed_0
Caption: Click here for additional data file
Genes (160): ANPEP, TNFAIP3, DHX58, IFI27, PPP2R2B, CMPK2, EPB41L3, CD44, IL7R, MMP12, TNFRSF21, OAS1, PAG1, TANK, SIGLEC1, ADORA2A, CXCL16, RNF19B, MAP3K8, CCL5, GAB2, XAF1, HSPA8, CXCR5, MITF, IFIT3, SIK1, AOAH, ITGB8, HERC6, SHH, IDO1, NFKBIZ, ATF5, CD55, EDN1, ADA, CD80, CLEC4A, RNF185, SGPL1, CD38, RFFL, RIPK2, C1QTNF1, IL6, MARCHF1, HMOX1, LGALS3BP, LRP5, TNFRSF11A, STK17B, MLLT11, CASP12, TLR8, CCND1, RIGI, IER3, GJB2, IFIT5, NR4A3, CACYBP, ADM, DAPK1, TREM1, GADD45B, TLR2, SLAMF1, BAG3, NCF1, C3AR1, CD274, CLEC4E, PDPN, LGR4, TAPBP, CLEC6A, SEMA4D, SOD2, HSPH1, MAP2K6, PDGFB, IGF1, HSPD1, SAMSN1, CLDN1, EGR2, IL1A, GPR65, IL20RB, PELI1, TIPE3, CASP4, LILRB4, BIRC3, SNX10, NFE2L2, SUCNR1, CTSC, NFKB1, SCIMP, KMO, MAPK8IP1, HLX, CTSH, CH25H, HSPA1A, C1QB, HSPA5, EMILIN2, IL4I1, BMP2, LIMS1, GPR137B, CASP5, LMO4, ISG15, MOV10, HSPB1, DRAM1, MX1, ZBP1, PDCD1LG2, TNFAIP6, IL15RA, IFIT2, TNFSF14, IL2RA, HSP90AA1, FCRL3, TNFSF13B, NES, IL1RAP, NR3C1, PPBP, CD22, PDE4B, CSF3, MYO1G, BTG1, SIGLEC10, TMEM176B, PTGER4, TMIGD3, RNF144B, PRDM1, SLC11A1, IRAK2, CRYAB, AGRN, NBN, TNFRSF10D, EBI3, IL12B, MID2, DNAJB9, HIP1, G0S2, RASGRP1, IRF1

Column: fimmu-13-967951.nxml--Gene_name
Caption: Scientific and probe (human Exiqon probe library, Roche, Woerden, The Netherlands) combinations listed in **Table 3**  Overview of primer/probe combinations used for RT-PCRACTBCRYABDNAJA4DNAJB1HSP90AA1HSPA5HSPB1HSPD1HSPH1IL-1αIL-6IL-8IL-12p40P2RY6TNF-α
Genes (11): HSPB1, HSP90AA1, IL6, DNAJA4, CRYAB, DNAJB1, HSPA5, ACTB, HSPD1, HSPH1, P2RY6
